Paper: PMC4391120
Source: Rummagene, which extracts columns of genes from supplementary tables. Genes are given as human symbols even where the study used another organism, and not in the table's order.

Column: 13148_2015_74_MOESM4_ESM.xlsx-Sheet1-Gene_Name
Genes (33): AEBP2 CBX2 CBX4 CBX6 CBX7 CBX8 CSNK2A1 E2F6 EED EZH1 EZH2 JARID2 L3MBTL1 L3MBTL2 PCGF1 PCGF2 PCGF3 PCGF5 PCGF6 PHC1 PHC2 PHC3 PHF1 RBBP4 RBBP7 RNF2 RYBP SCMH1 SUZ12 TRIM31 USP7 WDR5 YAF2

Column: 13148_2015_74_MOESM3_ESM.xlsx-Sheet1-Repressor
Genes (15): CBX1 CBX2 CBX3 CBX6 CBX8 CHD5 DNMT1 DNMT3A DNMT3B DOT1L EZH2 HDAC5 KMT5C MBD1 SUV39H1

Column: 13148_2015_74_MOESM1_ESM.xlsx-Sheet1-Gene_symbol
Genes (137): ARID4A ASH1L ATAD2 BAZ1A BAZ1B BAZ2A BAZ2B BPTF BRD1 BRD2 BRD3 BRD4 BRD7 BRD9 BRDT BRPF1 BRPF3 BRWD1 BRWD3 CBX1 CBX2 CBX3 CBX4 CBX5 CBX6 CBX7 CBX8 CDYL CECR2 CHD1 CHD2 CHD3 CHD4 CHD5 CLOCK CREBBP DNMT1 DNMT3L DOT1L EHMT1 EHMT2 ELP3 EP300 EZH1 EZH2 GTF3C4 HAT1 HDAC1 HDAC10 HDAC2 HDAC3 HDAC4 HDAC5 HDAC6 HDAC7 HDAC8 HDAC9 KAT2A KAT2B KAT5 KAT6A KAT6B KAT7 KAT8 KDM1A KDM1B KDM2A KDM2B KDM3A KDM3B KDM4A KDM4B KDM4C KDM4D KDM5A KDM5B KDM5C KDM5D KDM6A KDM6B KDM7A KDM8 KMT2A KMT2B KMT2C KMT2D KMT2E KMT5A KMT5B KMT5C MBD1 MBD2 MBD3 MBD4 MBD5 MBD6 MORF4L1 NCOA1 NCOA2 NCOA3 NSD1 PBRM1 PHF2 PHF8 PRDM2 SETD1A SETD1B SETD2 SETD7 SETDB1 SETDB2 SIRT1 SIRT2 SIRT3 SIRT4 SIRT5 SIRT6 SIRT7 SMARCA2 SMARCA4 SMARCC1 SMARCC2 SMYD1 SMYD2 SMYD3 SP100 SP110 SP140 SUV39H1 SUV39H2 TAF1 TAF1L TET1 TET2 TET3 TRIM33 ZMYND11

Column: 13148_2015_74_MOESM7_ESM.xlsx-Sheet1-Gene
Genes (182): ABAT ABCB4 ABCC4 ACADL ACSM1 ACSM3 ACSS3 ADAM9 ADGRL2 ADHFE1 ADRB1 ADTRP AGR2 AGTR1 ALDH2 ALOX15B ANGPT1 ANXA1 ARHGAP42 ARHGAP6 BAG3 BCAS1 BICDL2 BLNK BRINP3 CAMKK2 CCL3 CCND1 CD302 CD9 CDK6 CDO1 CEACAM1 CGREF1 CLCF1 COBLL1 COL12A1 COMT CORO1B CPEB2 CRISP2 CRISPLD1 CRYL1 CRYM CYP4F11 CYP4F12 CYP4F2 DNASE2B DPP4 DSC3 EDA ELL2 ELOVL7 ENDOD1 ERBB3 FAM153A FAM241A FAS FBP1 FECH FMO5 FOLH1 GAL GALM GHR GJB1 GLB1L2 GLYATL1 GNG12 GNG7 GOLM1 GPR160 GREB1 GREM2 GRTP1 GUCY1A1 HLA-DMB HLA-DRB5 HOOK3 IKZF2 IL1R1 IL1RAPL1 IMMP2L ITM2B KL KLHL13 KLK15 LACTB LATS2 LDHD LGR4 LRRC26 LTF LUZP2 LXN MALT1 MESP1 MID2 MPP7 NANS NAP1L2 NFIL3 NOSTRIN NTN4 NTNG1 NUDT4 OPRK1 PACSIN3 PARP6 PCCA PDIA5 PEBP4 PKNOX2 PKP1 PLA2G4F PLEKHS1 POLB POLD4 PPFIBP1 PPM1H PSCA PTGS2 PWWP3B RAB27A RBPMS2 REPS2 RFPL1 RFPL2 RFX6 RGS10 RHOU RIPK2 RNF41 RORC RRAS RRAS2 SAMD13 SC5D SEC14L2 SEL1L SERP1 SERP2 SETD7 SI SIDT1 SIM2 SLC16A9 SLC22A5 SLC26A3 SLC26A4 SLC39A6 SLC39A8 SLC43A1 SLCO2A1 SPATA13 ST6GALNAC1 STAT6 STON1 STON1-GTF2A1L STX19 STXBP6 SULT2B1 TACC2 TACSTD2 TANC1 TCIM TGM3 THRB TMCC3 TMEFF2 TMEM117 TMEM144 TMEM87A TNFAIP3 TPD52L1 TRPS1 TSPAN33 TUT7 TXK WWP1 ZC3H12A ZNF532
